Paper: PMC7898707
Gene lists read by software from the paper's tables and supplementary files (Rummagene). Names were converted to human gene symbols, whatever the organism studied; row order is not kept.

Column: GTC-26-65.nxml--Gene
Caption: G4‐forming oligonucleotides. Whole A549 cell extracts were incubated with the biotin‐conjugated G4‐forming oligonucleotide, TelG [(ttaggg)1**2**]  G4‐binding proteins identified by LC‐MS/MS spectrometryPeptidesHNRNPA2B1FUSHNRNPH3ERHTHRAP3RTCBDDX17PABPC4NUFIP2POLDIP3DDX1SF3B2RTRAFBCLAF1RPL36ARPS18EWSR1PRMT1RPL17FAM98ARPS23RPS15RPS9RPL27ARPL21RPS10
Genes (26): POLDIP3, DDX17, RPL36A, PABPC4, SF3B2, THRAP3, NUFIP2, RPS23, HNRNPA2B1, RTCB, RPL21, FUS, RPS15, HNRNPH3, RPL27A, RPS18, DDX1, RPL17, TSLIG3A, PRMT1, BCLAF1, EWSR1, RPS9, RTRAF, ERH, RPS10
